Paper: PMC10703730
Source: Rummagene, which extracts columns of genes from supplementary tables. Genes are given as human symbols even where the study used another organism, and not in the table's order.

Column: main.nxml--Official_Symbol
Caption: darker and broader. Fifteen hub genes were found using the CytoHubba plug-in (Fig. 6B, **Table 1**)  The detailed information on 15 genesCENPUSMC2CADM1TOP2ATTKKLF6THBDCCNA2RAD51AP1DUSP1NDC80SMAD7CENPFMMP3IL1R2
Genes (15): SMAD7 DUSP1 KLF6 MMP3 CENPF CCNA2 TOP2A RAD51AP1 SMC2 THBD TTK NDC80 CENPU CADM1 IL1R2

Column: mmc2.xlsx-Sheet1-Supplementary_Table_S2_Summary_of_36_recognized_angiogenesis-associated_genes
Caption: Multimedia component 2
Genes (36): SPP1 LUM MSX1 ITGAV THBD POSTN SLCO2A1 OLR1 CCND2 PF4 PTK2 NRP1 CXCL6 LPL VEGFA S100A4 COL3A1 FSTL1 PDGFA KCNJ8 VAV2 PRG2 TIMP1 SERPINA5 JAG1 PGLYRP1 COL5A2 VTN LRPAP1 APOH APP STC1 VCAN TNFRSF21 JAG2 FGFR1

Column: mmc4.xlsx-Sheet1-260_genes_in_green_module
Caption: Multimedia component 4
Genes (257): CENPU TOP2A RRAS2 ATP2A2 WDR45B ZFP36 CDH7 HPSE ALDH1A3 CLDN7 NCAPG EHD4 ARHGEF18 GDNF TTC3 B4GALT6 PDCD11 RUFY2 PGK1 ISG20 TXNDC15 PLCXD1 FBXW7 CCN3 CMC4 SMAD3 SIRT7 PPP2R5B CANT1 PHLDA2 GALE OXSR1 BACE1 KCTD5 APOL3 TYMP SUZ12 KCNC3 RAP1GAP MREG FUT8 PRKACB FHOD1 SLC9A1 RPS27L LARP6 GNA15 SAMHD1 SLCO4A1 IER2 ZC3H12A CDKN1A WFS1 CCN1 KITLG CHAC1 MICALL1 IL1R2 PLAGL1 NRIP3 NRXN3 RASAL1 GALNT1 CBX6 SMOX DUT CD36 SHB ACVR2A AMPD3 GSTA4 ITGA3 PAK6 RMND1 IRF6 MAFG CCNE1 FBXO46 PDGFC ADAM8 SH3BGRL3 RAD54B MMP1 KLF7 EPHA2 TP53AIP1 SNX5 CXCL14 MATN2 MCCC1 LAMB3 OXCT1 EFEMP1 DNAJB5 KIF13B ZBTB43 MAST4 MYH9 CDCP1 BCR HMGN3 MAFF CADM1 RPS6KA4 SMC4 SYN1 PLEKHM1 QSOX1 VPS37B SDC2 ITGA2 GLT8D1 SMURF1 TACSTD2 ZNF282 SLC36A1 SMAD7 H3-3B SH2D3A SLC35A2 MMP3 RAB38 CYP27B1 PLAUR CDC7 MYO1E AMOTL2 LBH RGP1 VASP ITPKC THBD CEP70 ZC2HC1A YRDC MAP4K4 PRSS8 MRTFA PSIP1 FAM131A RNF39 PIK3CD BAK1 OGN EPN3 RHCG ALOX12B FLNB CTSB IL1RN RMI1 CCNA2 DHFR ERAP1 ELF3 TRIM16 ZNF26 OTUB2 PXN PANK2 TNIP1 FOSB SFPQ ANKHD1 CYB5R2 MAPKBP1 MAP7D1 MARCKSL1 PTN SMC2 STX1A KIF15 NBEAL2 MYO10 CRKL SLC38A4 NDUFB1 CEBPB ACKR4 KLF6 CTNNAL1 NEK2 MAP3K9 SLC66A2 BZW2 TTK BAG3 PRSS21 DUSP1 RAD51AP1 ANAPC13 NLRX1 POT1 GJB3 SLC35D2 DHCR7 MBNL1 SCEL TCF4 PPP4R1 TOX4 FBXW11 CCDC86 NFKBIA DVL1 ANOS1 ATG2A MELK SMTN RCN1 RHOG TARBP1 PLA2G4A TESK1 CD68 MAP2K1 MINK1 PIEZO1 SPINT1 SH2D2A TGFA CDC34 CCNB2 COL5A2 GPRC5A EGLN1 NUCKS1 MSN CEACAM1 FA2H LRP10 DSG3 STX3 ALOXE3 JOSD1 NCF2 HNRNPA0 R3HDM4 RUSC2 DNAJB1 THBS2 NEFM SOX15 CSNK1G1 ARAP3 LSR HIP1R NDC80 EZH2 STEAP3 ADRM1 CDK5R1 CENPF ZNF672 COL16A1 FERMT1 CAMK2N1

Column: mmc3.xlsx-Sheet1-59_DEGs_identified_including_28_up-regulated_and_31_down-regulated
Caption: Multimedia component 3
Genes (59): EFEMP1 LBH LAMB4 FST EFHC1 CCNA2 YRDC MARCKSL1 LIMCH1 CENPF TRA2A TM4SF1 IFI44L CDK5R1 HPSE RTP4 POSTN CEACAM1 PHLDA2 LXN ARAP3 CCN1 SH2D2A CCL18 ANKRD49 SMC2 ALDH1A3 SIK1 DUSP1 DUSP5 TOP2A CSAD NRIP3 IL1R2 ISG20 TGFA MMP3 PIK3C2G NEB PSIP1 CENPU NDC80 TAF1D THBD SMAD7 RAD51AP1 CAMK2N1 TP53AIP1 CYP27B1 PLK3 CADM1 KCNJ2 RAC2 TTK COX20 SERPINA3 EPN3 LAMB3 KLF6
